Paper: PMC12813230
Gene lists read by software from the paper's tables and supplementary files (Rummagene). Names were converted to human gene symbols, whatever the organism studied; row order is not kept.

Column: mmc4.xlsx-Sheet1-Target
Genes (821): RORA BMI1 ALOX5AP KCNN2 AR GUSB BRD3 BMPR1A APOB GCLM IL1A NCF1 SP4 NR1I2 CYP11B1 BRD4 ESRRB CHRNB4 BIRC5 BAK1 VIM IGF1 BDKRB2 EPHA1 CA6 XPNPEP1 IL6ST GRM4 CASP3 CDK2 HTT TRPC6 BAX NPY5R CEBPA CA12 SLC18A2 GABRG2 ELK1 HDAC2 SREBF2 VDR MYC SLC22A6 HTR2A HTR2B ARG1 EZH2 ICMT CASP9 TKT JAK2 HSD17B14 PLA2G10 KDR ADRB1 MYLK2 TP53 SOCS3 CA9 DGAT1 GLI1 F2 OPRK1 NQO2 AVPR1B SCN5A GPER1 GALR3 METAP1 GCG PANK3 FKBP1A HASPIN AKT1 HSPB1 CA14 BGLAP LSS NUAK1 MMP1 MCHR1 ALDH1A1 AFP MTNR1A JAK1 POLB STAT3 PITRM1 CASP7 HAO1 UGT2B7 CTSV BECN1 TGFB1 LHB GRIA2 USP10 MKI67 CASP6 SPP1 NR1H3 ABCA1 ITGB1 PDE11A MMP3 GYS1 CCL2 SELE TYK2 MCL1 TRPM8 CA13 CAT PTK2B PTPN22 TEK MAP2K4 HTR2C KDM4E CA7 GPR55 MST1R ERN1 PIK3CA NR1H4 SELP WEE1 QDPR MAPK8 MAPK11 TNFSF11 HTR7 EIF2AK2 SCD PRKCD CCNE1 SNCA ADIPOQ CDKN1A IKBKB MAPK1 AKT2 CACNA1B MMP13 IL6 SMAD3 PRKCA DNMT3A BAD AURKC MMP2 SMAD2 PRCP HSD17B3 NOS3 PLK4 APAF1 PIM1 ERBB2 IL4 CBR1 CALCRL TRPC3 HSD11B2 OPRL1 FFAR4 S100B ALB TXNIP ERBB3 PGF FABP3 PON1 KEAP1 FN1 KIF11 DRD4 DRD3 LYN CDH1 RBBP9 ADRB3 CDK4 ROCK1 ST6GAL1 TNF ICAM1 KCNK9 CTSC NFE2L2 SYK CSNK2A1 HDAC10 LEP SCN9A HCRTR1 FSHB FABP5 CCR5 CAMK2B CAMK1 CPB1 BMP6 XPNPEP2 FFAR1 CA3 SLC11A2 AVPR2 HSP90AB1 NFKBIA PDE9A FAAH NOX4 APEX1 KITLG VCAM1 MAPK10 CYP51A1 CRHR1 PRKAA1 IL18 EGF GADD45A RB1 IMPDH2 OPRD1 PDE4B FADD CXCR1 SLC5A1 FGFR1 MME SPHK2 GPBAR1 MDM4 GPR35 XIAP EGR1 ALOX15 SLC22A1 CYP11B2 ADRA2C CNR1 CTSG GSR CTSF HSPA1A OLR1 TLR4 FASN HMGB1 HCRTR2 INSL3 BCL2 HTR1A HGF GRM5 CTSK GABBR1 PTEN MAPT CDK5 NEK6 CD40 HMOX1 PDE3B RPS6KB1 RET KRAS DYRK1A GSK3B DAPK1 TAAR1 SCN10A AGT IGF1R PTGER2 BMP2 PTP4A3 BACE1 CD38 CDK3 CCNH PDPK1 MIF EHMT1 MMP8 RPS6KA5 SP3 ADA USP13 SIRT2 NOS2 ALK SLC47A1 AKR1C1 PLK1 UBA2 TFF1 SLC5A2 RARG XBP1 ABCG2 PTPRC FNTB CXCL8 THRA MMP12 SHBG PLAU ACE GPR119 DDIT3 HSPA5 CASP10 SLC2A2 AURKA TJP1 FGFR3 ACHE XDH TGFA PRKAB1 PLAT GPR139 TBK1 SLC6A1 ROCK2 CYP2C9 CTSH MMP9 CHRM5 MAP3K9 MAPKAPK2 PARP2 MYD88 PTGER3 EDN1 PRKCH CCKAR CYP11A1 TRPV4 CACNA2D1 NTRK1 AKR1B10 MAPKAPK5 ATG5 HDAC3 ACACA GRIN1 CDK9 ALPG GCK GPT SPHK1 SQSTM1 FABP1 KIT CYP2E1 F10 DNM1 CDC25A DNMT1 CTSS PRKCB CXCL10 GRM1 AKR1B1 NEK1 ADORA1 SREBF1 CHEK1 CASP8 HPGD PTGFR PYCARD COL1A1 NUDT1 PARP1 ATM SLC6A3 DRD2 APH1A CYP1A1 ADAMTS5 TFRC NPC1 CXCL2 FASLG DUSP3 NFKB1 GSTP1 SIGMAR1 BRPF1 NAAA PRF1 S1PR1 CBFB TYR CTSB PLA2G4A PLAA PTGDR PRKCQ NEK2 HSP90AA1 ADORA3 NR0B2 PTGES BRAF CCNB1 EP300 PDGFRB TYRO3 PTGDR2 GABRA5 CETP ABCC4 PTGER1 CHUK MAP2K1 SLC2A1 SLC39A14 FABP4 TNKS2 TOLLIP FAS HSF1 GLO1 HTR3A CLDN4 NR1I3 ALDH2 KAT2B MAOA PHF8 ENPP2 KDM1A SERPINE1 PDE3A TLR2 MPO TNFSF10 C5AR1 DYRK4 CAPN1 ABCB1 DHODH CPT1A ESRRA SERPINA6 EPHX2 PRKAA2 CES2 IL1B AURKB CA5A HRH3 MAP2 MALT1 TOP1 PRKD1 ACKR3 PLA2G1B CCL5 AIFM1 RUNX2 RAPGEF4 GRK6 CD36 MDM2 HSD17B2 MLNR DPP4 CYP2C8 CCR1 NTRK3 POLA1 PDE4A PPIA EDNRA RXRA HJV CYP1A2 ADAM17 CYCS PLG GJA1 SOD1 TIMP1 CALM1 TYMP FOS RBP4 AHR PIK3R1 GPX1 TTR CEBPB PTPN1 PKN1 CHRM4 ESR2 PPARA APP CA1 CCN2 KDM5C GPX2 THRB CYP19A1 IBSP RELA CDC7 CAPN2 MAP4K4 CTNNB1 ADRA1A CYP1B1 PTGER4 PTGES2 SQLE SP1 TACR1 POMC CCR9 TAS2R31 PREP ADORA2A PRMT3 ADRA2B JAK3 CHRM1 ALOX5 ODC1 HIF1A PTGS2 HDAC1 CDK8 PDE10A CES1 BMPR2 MAPK7 CHRM2 NR1H2 EPO ALOX12 LDHA TBXA2R MPI HTR6 ALOX15B UGT1A1 PLA2G5 BRD9 CDC25B GABRB3 MAP3K11 APOE ADRA1D GRK2 FNTA QPCT ITGAL RAF1 CYP3A4 ALPL IMPDH1 NR3C1 RXRG KDM4C AOC2 LTA4H LDLR CTSL OXER1 PRKACA CAV1 MAP3K10 XPO1 DYRK1B PYGL PIM2 NOS1 RGS4 RARB CDK6 IDO1 BCL2L1 ANPEP ABCC1 ADRB2 TNFRSF10B AKR1C2 SLC2A4 IQGAP1 BCHE FOXO1 AXL IL10 PIK3C3 MELK ITK TNKS SIRT1 APOA1 MAPK14 CDK1 BRD2 MGLL CSF1R HMGCR EPHX1 FLT3 TLR9 AKR1C3 IDH1 TACR3 CACNA1C CXCR3 PIM3 ADRA2A COXFA4 RXRB MPG CCNT1 GSTK1 SLC9A1 HSD11B1 F3 DHFR MCOLN1 PSENEN SLC6A4 KCNK3 PTGS1 RORB CDC45 SMAD4 DYRK3 CYP24A1 GABRA1 ADRA1B STAR FABP2 CYP17A1 PRKCE HDAC6 NTRK2 YWHAG CCND2 NR1D1 CCNB2 KCNN3 ITGB2 CHRNA2 CFD TOP2A TRPA1 NQO1 CCNA2 CA5B CA2 ADORA2B CREB1 PPARGC1A TBXAS1 TGM2 MKNK1 G6PD SLC16A1 STAT1 PIK3CB INS PGR TUBB1 PDE5A NPC1L1 BID OPRM1 INSR KCNA3 CXCR2 SRC KCNA5 GCLC CAMK2D CDC25C GSK3A CYP2C19 ESR1 SESN2 PLA2G2A GPR18 EHMT2 DAPK3 MYLK HAMP HSD17B1 CMA1 IRS1 PIK3CD FAP TRPV1 NCSTN IFNG MAOB KCNN1 CYP2A6 CSF2 PTK2 S1PR3 KCNH2 CASP1 BMPR1B ACTA2 G3BP1 HNF4A MAP1LC3B TNFRSF1A CDKN2A CA4 BRCA2 SMO SLC22A8 PSEN1 PPARD MLXIP CRP PYGM GABRB2 JUN CDH2 PRKDC AKR1C4 KLK2 MTOR HSD3B1 GABRA3 TLR7 GSTA1 MAPK3 OCLN PGGT1B SLC2A3 PRKCG CYP26A1 KDM2A HSPA1B CNR2 DHCR7 NR3C2 NLRP3 KLK1 GRM2 PPARG TGFBR1 SLC22A12 CLK1 SOD2 AKR1A1 CHRNA7 LIPE CHRM3 CXCR4 TACR2 ABL1 RARA LCK PFKFB3 P2RX7 MEN1 STS PDE2A SHH SLC6A2 CYP26B1 CYP2D6 TERT DRD1 HCAR2 CDKN1B CREBBP MTNR1B AHRR KLK3 HDAC7 RORC AVPR1A RPS6KB2 COL3A1 UTS2R PDE1A CHRNB2 VCP PCNA GLRA1 APH1B AQP5 YES1 FZD4 RASGRP3 SRD5A1 PIK3CG CCND1 MAPK9 VEGFA HDAC9 HDAC5 GPR39 ACACB FURIN EGFR DRD5 ZBTB10 PTPRS PDCD4 TXNRD1 PDE7A MET

Column: mmc5.xlsx-韦恩图结果-gene
Genes (100): CTSK CCL2 BRD9 AKT1 RORA MAOA PRKDC ACE BRAF PDE4B EP300 PDE4A ST6GAL1 HDAC9 ERN1 MIF RPS6KA5 JAK2 TGFBR1 TXNIP RPS6KB1 ABCA1 VCP KDM5C SREBF1 FOXO1 FKBP1A BACE1 SELE CA5B KITLG AKR1C2 BCL2L1 IKBKB HSD17B14 NAAA KCNN3 RXRA APH1B CDK6 HSPB1 ROCK2 ROCK1 CD36 PTP4A3 SMAD3 PIK3R1 WEE1 TLR4 PTK2 SP3 BRPF1 EGR1 CSNK2A1 CAV1 STAT1 NR1D1 CAMK1 CTSH MALT1 PLAT SOCS3 EGFR DYRK1A GSR KDM4C IQGAP1 STAT3 EIF2AK2 RBBP9 GUSB RASGRP3 ADRB2 SP1 PKN1 NPC1 TJP1 MYLK RELA PPARG CXCL2 INSR KDM2A MGLL SMAD4 CREBBP SNCA CFD EHMT1 LYN VIM CLK1 ENPP2 CCND1 CCNT1 P2RX7 CDC25B ADRA2C KRAS ACTA2
